Source: Rummagene, which extracts columns of genes from supplementary tables. Genes are given as human symbols even where the study used another organism, and not in the table's order.

Genes (5): PNPLA2 COQ2 PDSS1 MUC12 MAST4
Column: 41525_2022_330_MOESM2_ESM.docx-4-Symbol
Caption: segment disorders, no variants were identified. Subsequent genome-wide analysis identified candidate biallelic variants in CoQ**1**  Supplementary Material

Genes (9): KIR3DL3 ZNF813 SCML4 TTN XKR3 TMEM232 COQ4 MUC17 SRA1
Column: 41525_2022_330_MOESM2_ESM.docx-5-COQ4
Caption: segment disorders, no variants were identified. Subsequent genome-wide analysis identified candidate biallelic variants in CoQ**1**  Supplementary Material

Paper: PMC9581764
